Gene lists read by software from the paper's tables and supplementary files (Rummagene). Names were converted to human gene symbols, whatever the organism studied; row order is not kept.

Genes (24): C3, HSD17B13, SERPINC1, MUC5AC, PNPLA3, DUX4, MMP7, C5, SOD1, ALAS1, APP, ANGPTL3, HAO1, DMPK, TMPRSS6, AGT, TTR, APOC3, KHK, CFB, SERPINA1, LPA, PCSK9, BRD4
Column: main.nxml-Table_1-Target

Paper: PMC11787428
